Paper: PMC4787779
Gene lists read by software from the paper's tables and supplementary files (Rummagene). Names were converted to human gene symbols, whatever the organism studied; row order is not kept.

Column: gkv974.nxml--Gene
Caption: In Table **1**  Comparison of QmRLFS-finder prediction with experimental R-loop detectionImmunoglobulin*MYCBCL6RHOHACTB**FMR1SNRPNHK2CHTF8CIRH1AAPOEFHIT***FLCPkd2l1**Foxo4**AirnC9orf72JTBPPMD1TP53PBX1PTEN
Genes (16): PTEN UTP4 MYC ACTB HK2 FMR1 C9orf72 APOE CHTF8 SNRPN RHOH JTB TP53 FHIT BCL6 PBX1
